Paper: PMC13565144
Gene lists read by software from the paper's tables and supplementary files (Rummagene). Names were converted to human gene symbols, whatever the organism studied; row order is not kept.

Column: v1.xml-Table_1-Gene
Genes (8): ABCG2, CYP2B6, CYP4F2, DPYD, NUDT15, SLCO1B1, UGT1A1, VKORC1
